Paper: PMC11787193 (part 1 of 11)
Gene lists read by software from the paper's tables and supplementary files (Rummagene). Names were converted to human gene symbols, whatever the organism studied; row order is not kept.

Column: 441_2024_3933_MOESM1_ESM.xlsx-LVSC_RPS18_C1-Genes
Genes (2162): AAK1, AARS1, ABCE1, ABHD11, ABHD17A, ABI1, ACADM, ACAP2, ACAT1, ACBD3, ACBD6, ACER3, ACIN1, ACLY, ACOT9, ACOX1, ACSL4, ACTA2, ACTB, ACTG1, ACTG2, ACTN1, ACTN4, ACTR10, ACTR2, ACTR3, ACYP1, ADAM12, ADAM19, ADAM9, ADGRG6, ADH5, ADI1, ADISSP, ADRM1, AEBP1, AEBP2, AFAP1, AFF4, AGFG1, AGPS, AGTR1, AHSA1, AIMP1, AK3, AK6, AKAP9, AKIP1, AKR1B1, ALDH1A3, ALDH1L2, ALKAL1, ALYREF, AMD1, AMOTL2, ANAPC13, ANAPC15, ANKFY1, ANKHD1, ANKRD1, ANKRD11, ANKRD12, ANKRD13A, ANKRD28, ANKRD39, ANLN, ANO6, ANTKMT, ANXA1, ANXA2, ANXA5, ANXA6, ANXA7, AOPEP, AP1M1, AP1S1, AP1S2, AP2B1, AP2M1, AP2S1, AP3B1, AP3D1, AP3S1, APBB3, APC, APH1A, APIP, APLP2, APOOL, APP, APPL1, APRT, ARCN1, AREG, ARF1, ARF4, ARF5, ARF6, ARFGAP3, ARFIP1, ARGLU1, ARHGAP21, ARHGAP29, ARHGAP31, ARHGAP5, ARHGDIA, ARHGEF2, ARID1B, ARID4B, ARID5B, ARL1, ARL3, ARL6IP1, ARL6IP5, ARL8B, ARMC1, ARMC10, ARNT, ARPC1B, ARPC2, ARPC3, ARPC4, ARPC5, ARPC5L, ASCC3, ASH1L, ASNS, ASPDH, ASPH, ASRGL1, ATAD2, ATF4, ATF6, ATF7IP, ATG3, ATL3, ATP13A3, ATP1A1, ATP1B1, ATP2A2, ATP2B4, ATP5F1A, ATP5F1C, ATP5F1D, ATP5IF1, ATP5MC1, ATP5MC2, ATP5MC3, ATP5ME, ATP5MG, ATP5MK, ATP5PB, ATP5PF, ATP5PO, ATP6AP2, ATP6V0B, ATP6V1C1, ATP6V1D, ATP6V1E1, ATP6V1F, ATP6V1G1, ATRX, ATXN10, ATXN2, ATXN3, AUP1, AURKAIP1, AXL, AZIN1, B2M, BACH1, BAG1, BAZ1A, BBS7, BBX, BCAP29, BCAS4, BCAT1, BCCIP, BCKDK, BCL10, BCL7C, BCLAF1, BECN1, BET1, BGN, BIRC2, BIRC5, BLTP3B, BNIP3, BNIP3L, BOD1L1, BOK, BPNT2, BPTF, BRD2, BRD4, BRD7, BRD9, BRI3, BRWD1, BTF3, BTF3L4, BTG3, BUB3, BUD23, BUD31, BZW1, BZW2, C11orf58, C12orf57, C15orf40, C18orf21, C18orf54, C19orf53, C1QBP, C1QTNF1, C1orf198, C1orf21, C5orf24, C6orf62, C9orf78, CACYBP, CALCOCO2, CALD1, CALM1, CALM3, CALR, CALU, CAMK2D, CAMSAP2, CAMTA2, CANX, CAP1, CAPG, CAPN2, CAPNS1, CAPRIN1, CAPZA1, CAPZA2, CAPZB, CARHSP1, CARS1, CASP3, CAST, CAV2, CAVIN1, CAVIN3, CBLB, CBX3, CBX5, CCAR1, CCDC124, CCDC142, CCDC25, CCDC34, CCDC50, CCDC59, CCDC80, CCDC88A, CCDC90B, CCDC93, CCL2, CCM2, CCN1, CCN2, CCNB1, CCNB1IP1, CCND1, CCND2, CCND3, CCNG1, CCNI, CCNL2, CCNY, CCNYL1, CCPG1, CCSER2, CCT3, CCT4, CCT5, CCT6A, CCT7, CCT8, CD151, CD164, CD2AP, CD44, CD47, CD63, CD79A, CD81, CD9, CDC123, CDC20, CDC27, CDC34, CDC37, CDC42, CDC42BPA, CDC42EP3, CDC42EP5, CDC50A, CDC5L, CDH11, CDH2, CDK2AP1, CDK4, CDK6, CDKN1A, CDKN3, CDV3, CEBPB, CEBPZ, CEMIP, CENPE, CENPF, CENPH, CEP170, CEP83, CERS2, CETN3, CFAP298-TCP10L, CFDP1, CFL1, CFL2, CGGBP1, CHAC1, CHCHD1, CHCHD4, CHCHD5, CHD1, CHIC2, CHID1, CHLSN, CHMP2A, CHMP4B, CHMP6, CHP1, CHRAC1, CHRDL1, CHSY1, CIAO2B, CIAPIN1, CIB1, CIRSR, CISD2, CISD3, CITED2, CKS2, CLDND1, CLEC11A, CLIC4, CLINT1, CLIP1, CLTA, CLTB, CLTC, CMAS, CMC1, CMPK1, CNBP, CNEP1R1, CNIH1, CNIH4, CNN1, CNN2, CNN3, CNOT7, COL12A1, COL14A1, COL15A1, COL1A1, COL1A2, COL3A1, COL4A2, COL5A1, COL5A2, COL6A1, COL8A1, COLGALT1, COMMD2, COPA, COPB1, COPB2, COPG1, COPS2, COPS3, COPS6, COPZ2, COQ10B, CORO1C, COX17, COX20, COX4I1, COX5A, COX5B, COX6A1, COX7A2, COX7A2L, COX7B, COX7C, COX8A, COXFA4, CPEB2, CPNE1, CPNE3, CREB3L1, CRIM1, CRK, CRLF1, CRTAP, CRYAB, CS, CSDE1, CSE1L, CSNK1A1, CSNK1D, CSNK2A2, CSRP1, CST3, CSTB, CTBP1, CTDNEP1, CTDSP2, CTH, CTHRC1, CTNNA1, CTNNB1, CTNND1, CTSA, CTSB, CTSD, CTSH, CTSV, CTTN, CUL1, CUL3, CUTA, CUX1, CWC15, CXXC5, CYB5A, CYB5B, CYBA, CYBRD1, CYC1, CYCS, CYP1B1, CYP20A1, CZIB, DAB2, DAG1, DAPK2, DARS1, DAZAP1, DBI, DBN1, DBNDD2, DBNL, DCAF7, DCBLD2, DCTN2, DCTN3, DCUN1D5, DDAH1, DDAH2, DDIT4, DDOST, DDRGK1, DDX17, DDX21, DDX24, DDX39A, DDX39B, DDX3X, DDX42, DDX46, DDX5, DDX6, DEGS1, DEK, DENND2B, DENR, DERL1, DERL2, DES, DESI2, DHX15, DHX29, DHX36, DHX9, DIABLO, DIAPH2, DIAPH3, DICER1, DIP2B, DKC1, DKK2, DKK3, DLD, DLGAP5, DMAC2, DNAJA1, DNAJA2, DNAJB4, DNAJB6, DNAJC1, DNAJC10, DNAJC2, DNAJC5, DNAJC8, DNASE1L1, DNMT1, DNTTIP2, DOCK7, DPCD, DPM1, DPM2, DPY30, DPYSL3, DRAP1, DRG1, DST, DSTN, DTD1, DTYMK, DUSP1, DUT, DYNC1I2, DYNC1LI1, DYNC1LI2, DYNLL1, DYNLL2, DYNLT1, DYNLT3, EBNA1BP2, EBPL, ECHS1, ECM1, ECT2, EEA1, EEF1A1, EEF1B2, EEF1D, EEF1G, EEF2, EFEMP2, EFR3A, EHBP1L1, EHD1, EIF1, EIF1AX, EIF1B, EIF2A, EIF2AK4, EIF2S2, EIF3A, EIF3B, EIF3D, EIF3E, EIF3F, EIF3G, EIF3H, EIF3I, EIF3J, EIF3L, EIF3M, EIF4A1, EIF4A2, EIF4A3, EIF4B, EIF4E, EIF4E2, EIF4EBP1, EIF4G2, EIF4G3, EIF4H, EIF5B, ELAVL1, ELK3, ELOB, ELOC, EMC2, EMC3, EMC4, EMC7, EMG1, EMILIN1, EML4, EMP1, EMP3, ENAH, ENC1, ENG, ENO1, ENO3, ENTPD3, ENY2, EPB41L2, EPN1, EPRS1, EPS15, EPS8, ERBB3, ERBIN, ERGIC2, ERGIC3, ERH, ERLEC1, ERP29, ERP44, ESD, ESM1, ESYT1, ESYT2, ETF1, ETFA, ETFDH, ETS1, ETV1, EVI5, EXOC5, EZR, F3, FAABTP, FABP3, FADS3, FAM111A, FAM114A1, FAM120A, FAM13C, FAM162A, FAM168B, FAM177A1, FAM204A, FAM32A, FAM3A, FAM3C, FARP1, FBL, FBLIM1, FBLN2, FBN1, FBXO22, FBXO30, FBXO9, FBXW11, FBXW7, FCGRT, FDX1, FER, FERMT1, FERMT2, FEZ2, FH, FHL1, FHL2, FHL3, FIBP, FILIP1L, FKBP10, FKBP14, FKBP2, FKBP3, FKBP4, FKBP7, FKBP8, FKBP9, FLAD1, FLII, FLNA, FLNB, FLNC, FMOD, FN1, FNBP1, FNDC3B, FNTA, FOXP1, FSCN1, FSTL1, FSTL3, FTL, FUBP1, FUNDC2, FUS, FXR1, FYN, FYRD1, FYTTD1, G3BP1, G3BP2, GADD45A, GADD45GIP1, GALK1, GALK2, GALNT1, GANAB, GARS1, GDI2, GET1, GET3, GFUS, GGCX, GGH, GGNBP2, GHITM, GINM1, GJA1, GJC1, GLIPR2, GLRX3, GLS, GLUD1, GMNN, GMPS, GNAI1, GNAI2, GNAI3, GNB1, GNB2, GNB4, GNG10, GNPNAT1, GNS, GOLGA7, GOLGB1, GOLIM4, GOLM2, GOLT1B, GORASP2, GOT2, GPAA1, GPATCH4, GPCPD1, GPI, GPS1, GPS2, GPX1, GPX4, GPX7, GPX8, GRB10, GRB14, GRB2, GRN, GRSF1, GSK3B, GSN, GSPT1, GSTO1, GTF2B, GTF2E2, GTF2F2, GTF2H5, GTF2I, GYG1, H2AZ1, H3-3A, HACD1, HACD2, HACD3, HACD4, HADH, HADHA, HADHB, HAT1, HBS1L, HDAC2, HDGF, HDGFL3, HEBP1, HECTD1, HERPUD1, HEY2, HIF1A, HIGD1A, HIGD2A, HINT1, HK1, HLTF, HM13, HMG20B, HMGB2, HMGN3, HMMR, HNRNPA0, HNRNPA1, HNRNPA2B1, HNRNPD, HNRNPDL, HNRNPH1, HNRNPH3, HNRNPK, HNRNPLL, HNRNPM, HNRNPR, HNRNPU, HNRNPUL1, HOOK3, HP1BP3, HPRT1, HRAS, HSBP1, HSD11B1L, HSD17B10, HSDL2, HSP90AB1, HSP90B1, HSPA14, HSPA4, HSPA5, HSPA8, HSPA9, HSPB1, HSPB6, HSPD1, HSPE1, HSPG2, HSPH1, HTRA1, HUS1, HYCC1, HYPK, IAH1, IARS1, IBTK, ID1, ID2, ID3, ID4, IDE, IDH2, IDH3A, IER3, IFI30, IFITM3, IFNGR2, IFT20, IGF2BP2, IGFBP2, IGFBP7, IK, IKBIP, IL33R, IL6ST, ILF2, ILF3, ILK, IMMT, IMP4, IPO4, IPO5, IPO7, IQGAP1, ISCU, ITGA2B, ITGA5, ITGA8, ITGAV, ITGB1, ITGB1BP1, ITM2B, ITM2C, IVNS1ABP, JADE1, JAG1, JAK1, JARID2, JDP2, JMJD1C, JPT1, KARS1, KCMF1, KCNAB3, KCTD10, KCTD20, KDELR2, KDELR3, KGD4, KHSRP, KIAA0930, KIF11, KIF1B, KIF1C, KIF20B, KIF23, KIF2A, KIF5B, KIFAP3, KLF10, KLF13, KLF6, KLF7, KLHDC2, KMT2E, KPNA2, KPNA3, KPNA4, KPNB1, KRAS, KRTCAP2, KTN1, LAMB1, LAMC1, LAMP1, LAMP2, LAMTOR1, LAMTOR2, LAMTOR3, LAMTOR5, LAP3, LAPTM4A, LARP1, LARS1, LAS1L, LASP1, LATS2, LENG8, LEPROT, LEPROTL1, LGALS1, LGALS3, LGMN, LHFPL6, LIMA1, LIMCH1, LIMS2, LITAF, LLPH, LMAN1, LMAN2, LMCD1, LMNA, LMOD1, LOX, LOXL1, LOXL2, LPGAT1, LPP, LRPAP1, LRRC59, LRRFIP1, LRRFIP2, LSAMP, LSM14A, LSM2, LSM3, LSM4, LSM6, LSM7, LSM8, LTA4H, LTBP1, LTBP2, LTN1, LUC7L2, LUC7L3, LUM, LUZP1, LXN, LY96, LYAR, LYPLA1, M6PR, MACF1, MACROH2A1, MAD2L1, MAGED1, MAGOH, MAGOHB, MAGT1, MANF, MAP1A, MAP1B, MAP1LC3A, MAP1LC3B, MAP2K2, MAP2K3, MAP4, MAP4K3, MAP4K4, MAP4K5, MAP7D1, MAPK1, MAPK1IP1L, MAPK6, MAPK7, MAPRE1, MARCHF5, MARCHF7, MARCKS, MARS1, MAT2A, MAT2B, MAX, MBD2, MBNL1, MCCC1, MCM6, MCRIP1, MCUB, MDH1, MDH2, MEA1, MED1, MED13L, MED31, MED4, MED8, MEF2A, MESD, METAP2, METTL21A, METTL9, MEX3D, MFAP1, MFAP4, MFAP5, MFF, MFGE8, MGAT4A, MGMT, MGP, MGST3, MICAL1, MICOS13, MICU2, MIEN1, MIER1, MIF, MISP3, MKKS, MKNK2, MLF2, MMADHC, MMD, MMP2, MMP23B, MOB4, MOCS2, MORF4L1, MORF4L2, MPC2, MPDZ, MPHOSPH8, MRC2, MRPL11, MRPL13, MRPL15, MRPL17, MRPL18, MRPL2, MRPL20, MRPL22, MRPL24, MRPL27, MRPL3, MRPL33, MRPL35, MRPL37, MRPL38, MRPL40, MRPL43, MRPL51, MRPL52, MRPL55, MRPL57, MRPL58, MRPL9, MRPS10, MRPS12, MRPS14, MRPS15, MRPS18B, MRPS18C, MRPS21, MRPS24, MRPS25, MRPS26, MRPS33, MRPS7, MRTO4, MSL3, MSN, MSRB1, MSRB3, MT-ATP6, MT-CO1, MT-CO2, MT-CO3, MT-CYB, MT-ND1, MT-ND2, MT-ND3, MT-ND4, MT-ND5, MT-ND6, MTCH1, MTDH, MTERF3, MTHFD2, MTURN, MVB12A, MVP, MYBL1, MYBL2, MYC, MYCBP2, MYDGF, MYH11, MYL12A, MYL6, MYL9, MYLK, MYO10, MYO1C, MYO1D, MYO1E, MYO5A, MYOF, NAA15, NAA20, NAA50, NANS, NAP1L1, NAP1L4, NAPG, NARS1, NASP, NAV3, NAXE, NCAM1, NCAPG, NCBP2, NCK1, NCKAP1, NDFIP1, NDUFA10, NDUFA11, NDUFA13, NDUFA2, NDUFA5, NDUFA8, NDUFA9, NDUFAB1, NDUFB10, NDUFB11, NDUFB2, NDUFB3, NDUFB4, NDUFB6, NDUFB7, NDUFB8, NDUFB9, NDUFC2, NDUFS2, NDUFS3, NDUFS4, NDUFS5, NDUFV1, NDUFV2, NECTIN3, NEDD1, NEDD8, NEK7, NELFE, NENF, NES, NET1, NEXN, NFE2L1, NFE2L2, NFIC, NFKBIB, NFU1, NIBAN1, NID1, NID2, NIFK, NIN, NIPA2, NIPBL, NIPSNAP3A, NME1, NME2, NOL4L, NOL7, NOLC1, NONO, NOP10, NOP56, NOP58, NOTCH2, NOVA1, NPC2, NPEPPS, NPM1, NPM3, NPTN, NRAS, NRBP1, NSA2, NSMCE1, NSUN2, NT5C, NT5DC2, NTAN1, NUAK1, NUCKS1, NUCLEOLIN, NUDC, NUDT21, NUDT3, NUF2, NUFIP2, NUP50, NUPR1, NUTF2, OAZ1, OAZ2, ODC1, OLA1, OLFML3, OPTN, OSBPL8, OSBPL9, OSTC, OSTF1, OTUB1, OXA1L, OXR1, P3H1, P4HA1, P4HA2, P4HB, PABPC4, PABPN1, PAFAH1B1, PAFAH1B2, PAIP1, PAIP2, PAK1IP1, PAK2, PALLD, PALM2AKAP2, PAM16, PAPOLA, PAPSS1, PAPSS2, PARK7, PARP1, PARP8, PARVA, PAWR, PBDC1, PBK, PBRM1, PCBP1, PCBP2, PCDH18, PCGF3, PCGF5, PCLAF, PCM1, PCMT1, PCNA, PCNP, PCOLCE, PCSK1N, PCYT1A, PDAP1, PDCD10, PDCD5, PDCD6, PDE5A, PDGFA, PDHA1, PDHB, PDIA3, PDIA4, PDIA6, PDLIM5, PDLIM7, PDS5A, PEA15, PEDS1, PEG10, PELO, PFDN1, PFDN2, PFDN4, PFDN6, PFN1, PFN2, PGAM1, PGAM5, PGK1, PGLS, PGP, PGRMC1, PHAX, PHB1, PHC2, PHF11, PHF20L1, PHF3, PHF5A, PHGDH, PHLDA2, PHLDB1, PHLDB2, PHTF2, PI4K2B, PICALM, PID1, PIGC, PIM1, PIN1, PITPNB, PJA2, PKDCC, PKIA, PKN2, PLA2G4A, PLAU, PLCB1, PLEC, PLEKHA3, PLGRKT, PLIN2, PLK1, PLOD2, PLOD3, PLP2, PLPP1, PLS3, PLSCR3, PMEPA1, PNISR, PNN, PNO1, PNRC1, PNRC2, POLB, POLDIP2, POLE4, POLR1D, POLR1F, POLR2D, POLR2E, POLR2F, POLR2G, POLR2I, POLR3D, POMP, POP7, POSTN, PPA1, PPHLN1, PPIB, PPIC, PPIG, PPP1CA, PPP1CB, PPP1CC, PPP1R12A, PPP1R14B, PPP1R18, PPP1R21, PPP1R35, PPP2CA, PPP2CB, PPP2R1A, PPP2R2A, PPP2R5E, PPP3CA, PPP3CB, PPP4C, PPP4R2, PPP4R3B, PPP6C, PRDX1, PRDX2, PRDX3, PRDX4, PRDX5, PRELP, PRKAG2, PRKAR1A, PRKAR2A, PRKCI, PRKCSH, PRMT1, PRNP, PROS1, PRP4K, PRPF40A, PRPF6, PRPS1, PRR13, PRRC2A, PRRC2C, PRRX1, PRRX2, PRTFDC1, PRXL2A, PSAP, PSAT1, PSIP1, PSMA1, PSMA3, PSMA4, PSMA5, PSMA6, PSMA7, PSMB1, PSMB2, PSMB3, PSMB4, PSMB7, PSMC1, PSMC3, PSMC4, PSMC5, PSMC6, PSMD1, PSMD12, PSMD13, PSMD14, PSMD2, PSMD3, PSMD4, PSMD7, PSMD8, PSME2, PSMG4, PSPC1, PSPH, PTBP1, PTBP3, PTGES, PTGES3, PTGS2, PTP4A1, PTP4A2, PTPA, PTPN11, PTPN12, PTPN13, PTTG1IP, PUF60, PUM1, PUM2, PWP1, PXDN, PXK, PYCR1, PYGL, QDPR, QKI, QRICH1, QSER1, R3HDM1, RAB10, RAB11A, RAB11B, RAB18, RAB1A, RAB1B, RAB34, RAB5A, RAB5C, RAB6A, RAB7A, RABAC1, RABEP1, RAC1, RAC3, RACGAP1, RACK1, RAD21, RAD23A, RAD23B, RAI14, RALA, RALBP1, RALY, RANBP1, RANBP2, RAP1A, RAP1B, RARRES2, RARS1, RASA1, RASAL2, RASSF1, RB1CC1, RBBP7, RBFOX2, RBM14, RBM18, RBM25, RBM39, RBM42, RBM5, RBM8A, RBMS1, RBMS3, RBMX, RBPJ, RBPMS, RBSN, RBX1, RCAN1, RCAN2, RCC2, RCN2, RDX, REEP3, REEP5, RER1, REX1BD, REXO2, RFC1, RFC2, RFESD, RFK, RFNG, RFXANK, RHEB, RHOA, RHOBTB3, RHOD, RHOU, RIDA, RIOK3, RLBP1, RND3, RNF10, RNF11, RNF13, RNF146, RNF181, RNF19A, RNF7, RNFT1, RNH1, RNMT, RNPEP, RNPS1, ROBO1, ROCK1, ROCK2, ROMO1, RP9, RPA3, RPL10, RPL11, RPL15, RPL17-C18orf32, RPL18, RPL18A, RPL19, RPL21, RPL22, RPL22L1, RPL23, RPL24, RPL26, RPL26L1, RPL27, RPL27A, RPL28, RPL29, RPL3, RPL30, RPL31, RPL32, RPL34, RPL35, RPL36A-HNRNPH2, RPL36AL, RPL37, RPL37A, RPL38, RPL39, RPL4, RPL5, RPL6, RPL7, RPL7L1, RPL8, RPLP0, RPLP2, RPN1, RPN2, RPS11, RPS12, RPS13, RPS15, RPS16, RPS17, RPS18, RPS2, RPS20, RPS21, RPS23, RPS25, RPS27A, RPS28, RPS3A, RPS4X, RPS5, RPS6, RPS8, RPS9, RPSA, RRAGC, RRAS, RRBP1, RRP15, RRP8, RSL1D1, RSL24D1, RSRC1, RSRC2, RSU1, RTF1, RTN4, RTRAF, RUVBL1, RWDD1, RWDD4, RYK, S100A10, S100A11, S100A2, S100A4, S100A6, SAE1, SAFB, SAMM50, SAP18, SAR1A, SAR1B, SARAF, SARS1, SASH1, SAT1, SBDS, SCAF11, SCAMP3, SCAND1, SCP2, SDAD1, SDC2, SDCBP, SDF2, SDF4, SDHB, SDHC, SDHD, SEC11A, SEC11C, SEC13, SEC22B, SEC23A, SEC24D, SEC31A, SEC61A1, SEC61B, SEC61G, SEC62, SEC63, SEL1L, SELENOF, SELENOH, SELENOM, SELENOS, SELENOT, SELENOW, SEMA3C, SENP6, SEPTIN10, SEPTIN11, SEPTIN2, SEPTIN7, SEPTIN8, SEPTIN9, SERBP1, SERF2, SERINC3, SERP1, SERPINB6, SERPINE1, SERPINE2, SERPINH1, SERTAD3, SETD2, SF3A3, SF3B1, SF3B2, SF3B6, SFPQ, SFRP2, SFT2D1, SGCE, SGO2, SH3BGR, SH3BGRL3, SH3GLB1, SHISA4, SHMT2, SKA2, SKIC3, SKIC8, SKIL, SKP1, SLC10A3, SLC1A5, SLC25A1, SLC25A17, SLC25A3, SLC25A4, SLC25A5, SLC30A9, SLC35B1, SLC38A2, SLC38A5, SLC3A2, SLC71A2, SLC7A5, SLIRP, SLK, SLMAP, SMAD5, SMAD9, SMAP1, SMAP2, SMARCA4, SMARCA5, SMARCB1, SMARCC1, SMARCD3, SMARCE1, SMC1A, SMC2, SMC3, SMC4, SMC6, SMCHD1, SMDT1, SMIM14, SMIM15, SMIM19, SMIM7, SMS, SMTN, SMURF2, SNAI2, SNAP23, SND1, SNF8, SNRNP25, SNRNP70, SNRPC, SNRPD1, SNRPD2, SNRPE, SNRPF, SNTB2, SNU13, SNW1, SNX14, SNX18, SNX2, SNX3, SNX6, SNX9, SOD1, SOD3, SON, SORT1, SPAG8, SPAG9, SPARC, SPATS2L, SPC24, SPCS1, SPCS2, SPCS3, SPON2, SPPL2A, SPRED1, SPTAN1, SPTBN1, SQSTM1, SRGAP1, SRI, SRM, SRP14, SRP19, SRP72, SRP9, SRPK1, SRPRA, SRRM1, SRRM2, SRSF1, SRSF10, SRSF11, SRSF3, SRSF4, SRSF6, SRSF7, SRXN1, SS18L2, SSB, SSBP1, SSPN, SSR1, SSR2, SSR3, SSR4, SSRP1, ST13, ST6GALNAC4, ST8SIA1, STAG2, STAM2, STAU1, STK17A, STK25, STK38L, STOM, STOML2, STPG4, STRAP, STRN3, STT3B, STUB1, STX12, STX8, SUCLA2, SUCLG1, SUCLG2, SUGT1, SUMO1, SUMO2, SUPT16H, SUPT3H, SUPT4H1, SURF4, SUZ12, SWI5, SYAP1, SYNCRIP, SYPL1, SYS1, SZRD1, TAB2, TAF10, TAF13, TAF1D, TAF9, TAGLN, TALDO1, TARS1, TASOR, TAX1BP1, TAX1BP3, TBC1D20, TBCA, TCEA1, TCEA3, TCERG1, TCF12, TCF25, TCP1, TEAD1, TERF2IP, TFDP1, TFG, TGFB2, TGFB3, TGIF1, TGIF2-RAB5IF, THBS1, THBS2, THOC2, THOC7, THRAP3, THYN1, TIA1, TIAL1, TIMM10, TIMM17A, TIMM17B, TIMM50, TIMM8B, TIMP1, TIPRL, TJP1, TK1, TKT, TLE5, TLK1, TLN1, TLNRD1, TM2D1, TM2D2, TM4SF1, TM9SF2, TM9SF3, TMA7, TMBIM6, TMCO1, TMED10, TMED3, TMED4, TMED5, TMED7, TMEM101, TMEM106B, TMEM106C, TMEM11, TMEM126A, TMEM129, TMEM131, TMEM147, TMEM160, TMEM165, TMEM200A, TMEM208, TMEM214, TMEM223, TMEM263, TMEM41B, TMEM47, TMEM50A, TMEM50B, TMEM59, TMEM60, TMEM65, TMEM70, TMEM98, TMEM9B, TMSB10, TMSB4X, TMX1, TNC, TNIP1, TNPO1, TNPO3, TNS1, TOB2, TOMM20, TOMM40, TOMM7, TOMM70, TOP1, TOP2A, TOP2B, TOPBP1, TPD52L2, TPI1, TPK1, TPM1, TPM3, TPM4, TPP1, TPR, TPRG1L, TPT1, TPX2, TRA2B, TRAM1, TRAPPC3, TRAPPC5, TRIM28, TRIO, TRIP12, TRIP6, TRIR, TRMT112, TSKU, TSLIG3A, TSPAN3, TSPAN31, TSPAN6, TSPO, TSR3, TTC14, TTC3, TTLL12, TTLL7, TUBA1B, TUBB, TUBB2B, TUBB6, TUBG1, TUFM, TUSC3, TWF1, TXNDC15, TXNDC17, TXNDC5, TXNDC9, TXNL1, TXNRD1, U2SURP, UACA, UAP1, UBA1, UBALD2, UBAP2, UBAP2L, UBB, UBC, UBE2A, UBE2B, UBE2C, UBE2D2, UBE2D3, UBE2J1, UBE2K, UBE2M, UBE2NL, UBE2Q1, UBE2R2, UBE2S, UBE2T, UBE2V1, UBE2W, UBE3A, UBL5, UBQLN1, UBR5, UBXN1, UBXN4, UCHL1, UCHL3, UCHL5, UFC1, UFL1, UGDH, UGP2, UNC50, UQCC3, UQCR10, UQCRC1, UQCRC2, UQCRFS1, UQCRQ, URM1, UROD, USO1, USP1, USP14, USP16, USP25, USP53, USP7, USP8, USP9X, UTP11, UTP6, UTRN, VAMP5, VAPA, VAPB, VASN, VASP, VAT1, VBP1, VCAN, VCL, VCP, VDAC1, VDAC2, VDAC3, VEGFC, VEZF1, VGLL3, VIM, VKORC1, VKORC1L1, VLDLR, VMP1, VPS25, VPS26A, VPS28, VPS29, VPS35, VPS36, VPS4B, VSTM4, VTI1B, WAC, WAPL, WARS1, WASF2, WASHC3, WASHC4, WASL, WBP4, WDR1, WDR45, WDR5, WDR82, WDR83OS, WFDC1, WNT5B, WSB1, WTAP, WWTR1, XBP1, XPO1, XPO4, XPO5, XPOT, XRN2, XTBD1, YAP1, YARS1, YBX1, YBX3, YIF1A, YIPF3, YIPF4, YIPF5, YKT6, YTHDC1, YTHDF2, YWHAB, YWHAH, YWHAQ, YWHAZ, YY1, ZC2HC1A, ZC3H14, ZC3H15, ZCCHC17, ZCRB1, ZDHHC20, ZEB2, ZFAND5, ZFAND6, ZFP36L1, ZFP36L2, ZFR, ZMAT3, ZMYND11, ZNF511, ZNF644, ZNHIT1, ZNHIT6, ZPR1, ZRANB2, ZYX
